Paper: PMC13669727
Gene lists read by software from the paper's tables and supplementary files (Rummagene). Names were converted to human gene symbols, whatever the organism studied; row order is not kept.

Column: can-25-4356_supplementary_table_4_suppst4.docx-0-Supplementary_Table_4_Calcium_ion_channel_gene_set_1
Genes (90): CHRNA10, CHRNA4, CHRNA2, P2RX4, TRPM6, CHRNA7, CHRNB1, STIMATE, TRPM1, MCOLN2, GRIA3, STIM2, P2RX5, TMEM63B, P2RX2, CHRNE, GRIN3A, TRPM4, PKD1, SARAF, GRIN2B, TRPC5, TRPV1, TRPM3, GRIA2, GRIA4, GRIN2D, GRIK3, GRIK2, GRIK5, HTR3C, TRPM5, TRPC1, HTR3A, TRPC6, TMEM120A, CHRNA5, TRPC4, CRACR2A, CHRNB2, GRIA1, CACNA1A, ORAI2, CHRNA1, TRPV6, GRIN2C, CHRNG, CACNA1B, TRPM2, CACNA1D, CACNA1S, GRIN1, GRIN3B, P2RX6, CHRND, HTR3E, CHRNA6, TRPV4, TRPC3, PIEZO2, P2RX3, HTR3D, TRPM8, TRPV5, TRPM7, CACNA1C, ORAI3, GRIN2A, PIEZO1, TRPV2, CHRNB4, CACNA1F, PKD2, MCOLN3, HTR3B, TRPV3, STIM1, GRIK1, ORAI1, CHRNA9, CACNA1E, GRIK4, CHRNA3, CACNA1H, CHRNB3, CACNA1G, MCOLN1, P2RX1, TRPA1, P2RX7

Column: can-25-4356_supplementary_table_5_suppst5.docx-0-Supplementary_Table_5_A_list_of_candidate_differential_membrane_proteins_1
Genes (9): AGRN, ITGB1, SDC4, CD44, PIEZO1, PKD2, TMEM120A, TRPV2, TMEM63B

Column: can-25-4356_supplementary_table_6_suppst6.docx-0-Supplementary_Table_6_The_top_20_candidate_differential_nuclear_proteins_the_between_high-_and_low-stiffness_groups_1
Genes (20): DNAJB6, LUZP1, BANF1, RBM8A, CDCA5, TRIM24, CAVIN3, RIF1, CDCA3, LGALS8, DAB2, USP10, BCLAF1, UBL5, CENPU, CTTN, RPS27A, G3BP2, LGALS9, PLEC
